Paper: PMC11724099
Source: Rummagene, which extracts columns of genes from supplementary tables. Genes are given as human symbols even where the study used another organism, and not in the table's order.

Column: 41598_2024_82554_MOESM1_ESM.docx-0-Target_sequence
Genes (14): AKT1, AKT3, CCND1, CDK4, CDKN2A, MAP2K2, MAPK1, MAPK3, MITF, PAX3, PIK3R1, SOX10, TYR, TYRP1
